Paper: PMC3689682
Source: Rummagene, which extracts columns of genes from supplementary tables. Genes are given as human symbols even where the study used another organism, and not in the table's order.

Column: pone.0066796.s009.docx-0-Supplemental_Table_S3_Overlap_with_other_published_influenza_screens
Caption: NEK8, ITPKB, CALM2 and HK2 have been identified in other influenza screens (Table 1; **Table S3**)  Summary of hits overlapping with other influenza whole genome siRNA screens. Data from other screens to identify host genes crucial for influenza virus replication were compared with the hits in our screen and are highlighted in red.(DOCX)  Click here for additional data file
Genes (126): PRPF8, RPS14, PHF2, CLK4, ISG15, HIPK3, TSPOAP1, CDK20, RAB5A, ARTN, MAP3K12, RIPK2, CFLAR, ATP6V1A, COPA, NEK6, RPS6KL1, RPS5, ATP6V0B, PLK4, RBCK1, PPP1R14D, SF3A1, GAK, NUP98, EIF4A2, PANK4, MYC, SNU13, FLNC, ATP6V0C, PTS, HAND2, PRKCA, KPNB1, MAP3K11, CDK4, IKBKE, PRKACA, DAPK2, IFIT5, LTK, MAP2K3, NUP153, RPL13A, PTPRN, STARD5, SF3B1, ATP6V0D1, MAPK14, RPS16, MFAP1, PIK3R4, CAMK2B, RACGAP1, SUPT6H, DCLK2, PPAN, MAP2K1, TRIM21, TNK2, CDC42BPB, CLIC4, BUB3, B2M, CAMK2G, MKNK1, JUN, FGFR2, PGD, ARCN1, ITPKB, IRF2, CSNK2A2, TRIM28, COPB2, STK38, ATP6AP2, PLK3, MAP2K7, AMHR2, DGKQ, OSMR, CD81, EIF2AK2, SLC1A3, DGKD, TNFRSF18, RPS10, COPB1, CLK1, IL17RA, FAU, DAPK3, NEK8, RPS6KA2, RUNX1, PRKCD, NXF1, LYSET, VCP, RPS20, PIEZO1, PCK2, CALM2, MAPK1, IKBKG, HK2, PLXNA2, MAP3K9, KRTCAP2, PSMD11, COPG1, RPS4X, EPHB2, IRAK3, DMAP1, PSENEN, IFITM3, AQR, CALCOCO2, ATP6V1B2, ATP6AP1, C6orf62, DLG5, WDR18

Column: pone.0066796.s008.docx-0-Supplemental_Table_S2_Dharmacon_siRNA_sequences_1
Caption: a novel synthetic siRNA targeting the same gene but at a different seed site (**Table S2**)  Sequences of siRNAs used in the study. Table shows accession numbers, gene symbol, gene id and siRNA sequences used for validation of hits from primary screen.(DOCX)  Click here for additional data file
Genes (665): PDK1, MAP3K20, GRK6, EFNA4, DGKG, RPS6KA2, FER, IRAK2, PRKAA1, YES1, FXN, EIF2AK4, PANK3, CDK4, RPS6KA3, TNK2, TLK1, KALRN, UHMK1, GRK4, CRIM1, TNIK, PRKX, MOS, ADCK1, CDK14, PI4K2A, GRK1, PRKCH, CDC7, FGFR1, FGFR3, ULK4, MAGI3, GRK7, PKN3, SRPK2, SKAP1, WEE1, PAK3, PDPK1, RPS6KA1, CLK3, ACVRL1, IP6K1, DGKB, ERBB4, CAMK1G, PDIK1L, STK36, CSNK1A1, RET, NME4, GTF2H1, CAMKK2, NUAK1, STK39, MAP2K1, CDK9, DGKQ, STK33, CAMK4, AMHR2, PRKG2, COQ8B, AK5, EPHB3, ACVR2B, HIPK2, MAP2K7, MTOR, MAP3K5, MATK, IKBKE, MYLK2, TLK2, SRMS, RELA, ITPK1, MAP2K6, PIK3CD, PRKD3, DMPK, PIK3R5, STK10, NAGK, PNCK, CIB2, AXL, LCK, STK3, BMPR1B, FYN, STK24, ITPKA, GRK2, LYN, NEK5, LRRK1, PIK3CG, ULK1, NEK3, ACVR1C, DGKI, STK32B, AK7, CSNK2A2, PHKG2, FRK, AGK, PRKCG, AK1, PIP4K2B, MAP3K13, PASK, CDK2, PFKFB1, FN3KRP, SGK3, PRKD2, CSNK1G1, STK35, EGFR, ACVR1B, MUSK, TWF1, MAP2K5, BTK, PIK3R2, HK1, STK38, PRKAR1A, ALPK3, DCK, WNK2, TEX14, TTBK1, PAPSS2, TRIB1, TYK2, MAPK8, NEK8, LTK, NME5, CAMK1, PRKCSH, MELK, EFNB3, EPHA6, PRPS1L1, RPS6KL1, RPS6KB1, TYRO3, PAK2, WHR1, EPHA8, LMTK1, CLK1, INSRR, PRKAR2A, EIF2AK1, NEK9, MAST4, CDKL4, EPHB6, NUAK2, NME1, TEC, ROS1, MAP3K10, MAP3K14, BMPR2, RIOK3, RPS6KA4, STK32C, MYLK, MARK1, SPHK1, TAF1L, CDK18, ERBB2, CAMK2A, EPHA5, HIPK3, TRIB2, CKS1B, CALM1, MPP3, CDK12, PKMYT1, PRKCB, KSR2, CSNK1G3, MAPK12, RFK, GALK2, JAK2, PRKG1, TAF1, PI4KA, TRIO, RBKS, STK11, DUSP21, AKT3, MYO3B, EPHA7, STK38L, MAP4K2, FGFR2, DYRK1A, NLK, MAPK13, MET, CKMT1B, MAPK10, AKT1, MAPKAPK5, FES, ULK2, PTK6, TSSK2, NME6, MAP4K1, CHKB, IP6K2, INSR, MAP4K4, CDKN2B, PAK1, PCK2, FGFR4, CDC42BPG, DTYMK, KSR1, EIF2AK2, KDR, MAK, ELP1, MYO3A, TSSK6, CDC42BPA, WNK1, CSNK1D, PIK3C2A, GRK5, RIPK1, CDKL2, DGKA, NME2, AK3, PSKH1, AAK1, CDK5, PDGFRA, MST1R, LIMK1, MAST2, MAGI1, SYK, MAP3K8, DLG4, BUB1B, PANK1, PTK2, TP53RK, DDR2, PCK1, PRKD1, GK, CDK11A, HIPK1, CDK5R2, MARK4, DAPK3, PKLR, PDK2, SHPK, CDK8, GCK, CHKA, NEK6, SMG1, ACVR2A, ILK, PKN2, PIM1, LIMK2, MAPK3, CSF1R, IRAK4, PRKACG, GAK, PIK3R3, STK16, CDK16, PAK4, CERT1, AURKA, ALPK2, IGF1R, CILK1, LMTK2, MERTK, GK2, DGKH, ROCK2, PHKA1, NTRK1, COMMD3, MAPKAPK3, PXK, IKBKB, ROCK1, TAOK3, ERBB3, DAPK2, MKNK1, CAMKK1, NRK, BRAF, PRKACA, PHKB, SGK2, DYRK4, MAPKAPK2, NUP62, COASY, SRPK3, FLT4, LRRK2, PLK3, MINK1, SBK1, EPHB4, NPR2, ROR1, IRAK1, BRD4, CKS2, PRPS1, CDK15, CDKN1C, DCLK1, ZAP70, KHK, AKT2, TESK2, CDK13, PFKFB3, MAP3K1, PLK2, ABL2, BMX, FLT1, CDK7, TEK, GSK3A, CHEK1, PRKCI, PRPS2, PDGFRB, PRKAB1, ATR, STRADA, RIPK3, VRK2, IKBKG, NTRK2, MPP2, VRK1, MAP3K6, BMPR1A, PSKH2, CDK11B, PRKAA2, TBK1, PHKG1, CMPK1, KCNH8, PFKM, PRKAG3, KIT, PIP4K2C, AURKB, SPEG, RPS6KB2, PIKFYVE, DYRK3, CLK4, TAB1, TK2, BRD2, RAF1, CDKN1A, MAST3, EIF2AK3, EXOSC10, SNRK, CSNK1A1L, MAP3K4, PANK2, SRPK1, MAPK7, MAP2K2, HCK, BLK, CSNK2B, HK3, FGR, CDK20, CSNK1G2, ITK, TESK1, FASTK, RNASEL, RPS6KC1, CDK3, MPP1, SCYL3, PIK3CA, PIM3, AURKC, CASK, GALK1, GRK3, MAP3K15, BCR, ARAF, DDR1, PRKCD, TJP2, TRPM6, NEK7, NME7, BRSK2, JAK1, CALM2, HK2, LMTK3, DGKD, PKM, HIPK4, PI4K2B, IRAK3, CDKN2D, NRBP2, PIK3R4, PINK1, STK31, MKNK2, TRIB3, CDC42BPB, ANKK1, PIK3C3, AK2, HSPB8, TGFBR1, XYLB, DLG1, ROR2, BRDT, ABL1, ATM, PFKFB2, MAP4K3, ITPKB, VRK3, CDKN2C, SPHK2, TGFBR3, PRKAG1, CAMK2G, MAP3K2, PDXK, UCK1, PRKCZ, PFKFB4, PANK4, EPHA10, PRKAG2, CDK17, PRKAB2, LATS2, NME3, MAPK14, PIP5KL1, GUCY2D, MAPK15, CDKL3, PDGFRL, PRKCQ, PIK3C2B, PKN1, MAPK6, MARK2, PBK, CKB, ATP23, CSNK2A1, PKIB, JAK3, MASTL, PLK4, BRD3, GUK1, STYK1, ERN2, TTBK2, EFNA3, TGFBR2, HASPIN, SRC, STK17A, MAPK1, PFKL, ERN1, PGK1, TSKS, WNK4, MAPK4, PMVK, ADPGK, SLK, MAP2K3, BCKDK, RIPK2, DYRK2, EEF2K, CSNK1E, CPNE3, EPHA2, CDADC1, GSK3B, MAPK11, IPMK, IP6K3, PIP5K1B, DAPK1, NUCKS1, LATS1, NTRK3, STK17B, CDK6, RIPK4, PAPSS1, DLG2, DGKK, WNK3, DYRK1B, FN3K, FLT3, CAMK2D, ALK, BMP2K, RYK, NEK2, PGK2, UCKL1, TNNI3K, PTK2B, GUCY2F, EPHA4, TRPM7, KCNH2, MAP3K12, STK4, ADCK2, GUCY2C, HUS1, GNE, RPS6KA5, CDK5R1, PIK3R1, PDK3, CHUK, RIOK2, NEK4, EPHA3, CKMT2, EFNA5, PRKDC, PIK3C2G, ETNK1, PI4KB, SRP72, OSR1, MARK3, PRKAR2B, PIP4K2A, TWF2, PRKCA, PNKP, CIT, NRBP1, N4BP2, ADCK5, TSSK3, CDKL5, PAK5, TTK, MAP3K9, ALDH18A1, CAMK2B, CKM, PHKA2, MVK, DLG3, CDK10, PRKACB, MAP3K11, TPK1, CLK2, GOLGA5, CALM3, MAP3K3, SGK1, PFKP, PRKCE, BUB1, STK25, PAK6, PIP5K1C, STK32A, PRP4K, PRKAR1B, ITPKC, FCSK, PDK4, SCYL1, SIK2, EPHA1, CRKL, CAMK1D, RIOK1, NEK11, RPS6KA6, HUNK, CERK, ADK, PKIA, CDKN1B, EPHB2, MAP2K4, PIK3CB, CSK, EPHB1, CHEK2, PTK7, MAP3K7, STRADB, PIP5K1A, PLK1, PIM2, NEK1, IGF2R, TNK1, MAPK9, CDKL1, THNSL1, DGUOK, ACVR1, MAP4K5, FGFRL1, PACSIN1
